Paper: PMC12169662
Source: Rummagene, which extracts columns of genes from supplementary tables. Genes are given as human symbols even where the study used another organism, and not in the table's order.

Column: jm5c00416_si_001.pdf-0-Antibody_target
Genes (9): ANAPC11, APC2, BIRC2, BMI1, BRCA1, GAPDH, MDM2, RAB5A, RBX1
